Source: Rummagene, which extracts columns of genes from supplementary tables. Genes are given as human symbols even where the study used another organism, and not in the table's order.

Genes (2002): MED4 SRSF11 SESTD1 RAB28 TTC32 GGA1 POLE SSR2 ARL6IP4 DCAF8 VPS25 POLR2L ARID1A TLK1 CCAR1 SPATS2 ATP6V1H POLDIP2 TARDBP NUP93 PYURF EEF1AKMT2 PET100 PLK2 DYNC1I2 VCX WDR54 FTH1 BRD7 COMMD6 C21orf58 HNRNPM XKR9 MRFAP1L1 RNF5 SUB1 CEP85 DNAJC19 EIF5 WIZ ZNF280D NOP56 PAGE5 HDLBP SAR1A FBXL20 SCFD1 RPL10A PRPF38A DENR C1D RPS17 RAD9B TMEM17 TMEM14B NSUN6 ZNF318 SRSF5 DHX40 KRTDAP ZNF655 PAPOLG RNF17 STK4 PTPN20 RAB14 SNAPC1 PARN ZNF800 COPA FKBP2 MRPL4 ARCN1 YTHDF2 TSEN15 DDX24 ATP5ME GDI2 ATP5F1A GGA2 YWHAH ACYP1 CAND1 UMPS BUD23 DNAJC5G GIGYF1 UBE2Z IMPDH2 CCDC112 HLA-B RANBP2 TCEAL4 NUBP1 TMEM106B RSPRY1 TMEM39A PTPN12 TIMM8B NUCLEOLIN LAMTOR1 PSMB5 NFATC2IP SRP9 PHF14 CST3 LTBP4 SAMD13 ATXN3 ZNHIT6 APIP TMEM98 TAF7 XRN1 ZNF331 ACTR10 PHIP POU2F2 NDUFA13 ANAPC15 CTTN GIT2 SRRM2 FAM9B CYP20A1 PRAP1 RBM42 STRAP MYDGF AKAP11 CBX1 ELOVL2 RBM8A PSMA8 ILKAP TMEM80 CHORDC1 EPS15 HNRNPH1 CFL1 SIAH1 FBXW7 MT-CO1 SDAD1 MRPL44 RAD17 RGS12 KAT6B PTCD3 SF3B3 RPL14 KRAS MED17 AHCTF1 TSPAN3 HIRIP3 PCSK1N CBX5 TRA2A RPSA CASC3 RABAC1 HMGN2 STOM SNRPE GOLGA7 QKI HMGB1 FIP1L1 PDE8A VRK1 MTRFR ETFA SNX1 ATF4 TNRC6C ZNF644 CNBP ENTHD1 SNX17 DVL2 SUMO2 MYCBP2 MAPDA FKBP3 FRA10AC1 KLHL20 NR6A1 WDR83OS UIMC1 RTL6 IFT122 SEC61A2 DYNC1H1 SUPT16H FAM3C PCNP COX20 TOP2B BUB1 REDIC1 TMEM14C MRPL11 RPN1 TANK CHD4 NT5C3B AAMP CYB5R3 CLOCK TIMMDC1 SMURF1 ZNF721 MRPS26 PRPF40B ATR UXT SMARCC1 TRAPPC8 SMARCD1 SMARCC2 DLD BRWD1 CHCHD10 LSM8 MAN1A2 SSB SELENOS RAD54L2 DAZAP1 OTUD6A FBXO43 FTHL17 USO1 HSPA14 KPNB1 GPAT2 STAG3 POLR2B ZWILCH TEX30 NET1 SNX6 THRAP3 AFDN ABCF1 RFX4 SURF1 SMCHD1 ZBTB44 ASH1L CMAS PUS7L CCAR2 EID1 C1QBP IPO9 RSKR DAZL TEX10 CHRAC1 NCAPG REST REPS1 RBMXL2 RPA3 PPIC PARP1 CLNS1A MYADM HDAC6 PUF60 SENP1 ADNP2 C14orf39 SPG7 EZR DNAJB6 S100PBP CABIN1 SPCS2 BRCA1 CT47B1 TRAPPC1 MTA3 CHGB RC3H2 ZNF714 UNC50 CEP15 FBXO3 USP31 CCDC191 XRCC6 CREBRF MAJIN SDR39U1 FANCI SHE MKKS TMEM18 DAXX SLX9 HLTF MAP3K7 SGO2 UBE2E2 BCAP29 FBXO47 ZFYVE21 SMIM20 CFAP46 FAM174A MORF4L1 ALG8 PHF3 SQLE RBM44 RPP25L SPINT2 DPF2 HMGA1 EIF2S1 PKN2 UBE2I TSPYL6 HELLS SMC4 GINS2 HAUS1 TRMT6 ITM2B NOVA1 DAP PSMA2 NSD3 HSPA1A COPB1 SFPQ TAF7L AKAP8L SMIM14 TAF12 RDH11 SRSF2 EIF3A NFAT5 TUBG1 PIGH NAE1 RAB10 ASNSD1 NEK4 TNRC6A SELENOT EIF1B PSMB3 C17orf75 LTN1 EIF4G2 TSTD1 COQ7 TMEM106C NOC2L TAOK3 FAM9A ZNF22 MED19 NDUFB8 GPBP1L1 NAP1L1 CCDC14 AIMP1 RERE FAM133B SEC61G SPEN G6PC3 STOML1 CDK12 LYRM9 NDUFB5 CRCP ART3 MTRES1 H2AZ1 PKMYT1 ZDHHC21 CCDC47 INSIG2 ARPP19 RBM46 SCMH1 PSMA3 RPS27A TASOR2 ZNF593 SRBD1 RAB22A PRR19 ENDOG TTC5 TNPO3 TBCA PRDX5 ASZ1 ITFG1 SNRNP25 MAZ DIP2A RDH14 CHMP5 RDX CDC27 CBL PAIP1 TDRD1 PDCD2 NSFL1C DNAJC1 CCDC73 RIC3 COX4I1 AP4M1 ARFGAP3 ZNG1E SNRNP40 TCEA1 RTN3 SPPL3 DCTN6 APLP2 GID8 DNMT1 MOV10L1 DOCK7 GABPB2 NCOR1 EID3 NT5C TSNAX PRRC2C GRSF1 ZDHHC4 C11orf58 CAPZA2 NDUFA10 RBM26 NSMCE3 SPCS1 RGL2 ZNG1A HMGB2 RFWD3 USP9X FANCL CISD2 TMEM41B PIGT HSP90AA1 TTC14 XPO1 SMG6 STMN1 HTRA2 HNRNPA0 M6PR SETD2 MALT1 NELFCD STK25 BMS1 ATP6V0A1 PAGE4 ZBED5 OST4 PRNP BANF1 TATDN1 RBMX SPTAN1 SNW1 SLC35F5 MT-ND3 GTF3A CLTC RPL22 TTC3 CNPY2 NDN IGF2BP1 TERB2 STOML2 PEX1 TMEM60 GET1 MACF1 WIPI2 BMI1 HELZ HNRNPK RNPS1 NOLC1 MLLT10 TOP2A RNF103 ERCC1 OCIAD1 TRIP11 COX17 PAAF1 NPC2 ARHGAP21 STIP1 NCOA6 CCT8 P4HA1 ENKD1 FBXL5 WDR90 CNIH4 FDX1 MRPL20 IARS1 COPS3 SMIM12 DCTN1 NHLRC3 KASH5 GDI1 EIF4G1 RPS18 TMED4 PLD6 JTB PDS5A ZNF431 PRELID1 SFI1 RBBP7 RABGAP1 ERICH1 RBM23 TMEM50A PRDM2 MDN1 LBR NUFIP1 RC3H1 TERB1 RNASEH2A PRMT1 GOLGA1 CSTF2T REL MCM7 MYT1L TMEM141 BBS4 FBXO4 TMEM33 CBX8 CDK1 SPAG7 H3-3A C9orf40 CCS EEA1 STUB1 NUP54 ITSN2 WTAP COX7C GTF2I WNK1 IHO1 ZNF236 ZFAND1 KDM1A TMEM161B MOB1A ACADM CHAF1A ANKRD54 LEMD3 ATRAID CDCA8 AAK1 PTBP2 PDIA3 HNRNPH3 RPS12 CEP72 KAT6A TFDP1 DLG1 CHST12 PANK3 FAM9C PSAP LSM5 SASS6 WDR11 FNBP4 ERGIC3 CHD9 PIK3R3 TOP1 VCX3A MALSU1 UBA3 VPS29 CANX MIS18BP1 NUDT3 RUVBL1 SYCE1 CKS2 BPTF RUNDC3B CCT3 UBA6 TMCO1 MPHOSPH8 BOD1 PHACTR4 PSMD10 CEP78 GOLGB1 DARS1 BLTP1 IFT81 CDKN2D UQCR11 P3H1 ATP5F1E TKTL1 JOSD2 CLN5 SYCP1 DDRGK1 SRRM1 NR2C1 VPS13B UQCRQ SNRPG PTPRA SAXO6 SHPRH TDRD10 ZNF541 IFT25 DDX42 MAGEF1 ZFR PRPF8 SGSM3 SNRNP27 UBE2S GNB1 MRPS6 APRT PHAX ATP6V0B CKAP5 PDCD7 ELMOD2 ELOA CLASRP YIPF4 AKAP9 HNRNPD MRPL24 N4BP2L2 TGOLN2 THAP12 RPGRIP1L SDCCAG8 SAC3D1 CWC22 ROMO1 RNF2 THAP7 ERH YTHDC1 TCERG1 COX6B2 SNRPD1 HSPA2 ZNF302 PHRF1 LUC7L3 COMMD4 YY1 SETX C1orf146 HYLS1 ZHX1 POLR3H HTATSF1 SSNA1 CES2 MAU2 PPM1K WSB1 NDUFS1 PYCR2 ANKRD40 BAZ2A ZMYM2 TMEM242 MSL1 COX14 DDOST TYW1 CCNI CCDC172 EYA3 AP1S2 ARHGAP5 RNF34 MYBL1 ANKRD31 ZNF662 TUSC3 POLR2C EFR3A ARIH2 AP3D1 TMX2 PCSK7 LRRC42 PEG3 REXO2 USP37 SVBP CETN3 PPIG CNTRL TEX19 SRSF7 FLOT1 DDIT3 CHID1 UPF3A PIP5K1A RSL1D1 COX7B PDHA1 USP33 TXNRD3 TEX264 SMARCA4 CES4A ASB8 EXOSC3 SNRNP70 LUC7L2 IL6ST NAA35 TDRD15 CAMTA1 RPS27L HADHA PDPK1 MDH1 ATP6AP1 ANKRD36B YEATS4 EIF4E CDK13 ERBIN KNL1 BAZ1A CCDC107 WDR6 SPC25 STRBP GOLGA2 RPL41 ARFGEF1 HIGD1A KMT2E ENTREP3 RPL6 SLTM TAOK1 SHC2 FAM216A RPAP3 RPIA CCDC137 YWHAB SELENOH GON4L SPATS1 TRMT112 MTMR9 R3HDM2 TMEM128 USP47 SMUG1 NIPBL SPCS3 SUGP2 KRABD1 TMEM138 P4HA2 DDX6 PHKB ZNF770 PAPSS1 DBF4B RAB41 CNTD1 C19orf25 PILRB LEO1 SOHLH1 KIF22 TMEM101 IQCB1 RPL18A ZFYVE16 SAFB KIF5B MT-ATP6 PTGR2 SPRTN CENPL MED30 EVI5 MTLN GATAD2B STX16 LARP4 METTL5 RPS21 MICOS10 MED31 GADD45GIP1 TSEN34 STAU1 PPP1R16A BRCA2 UBE2B ARID4B KRR1 KRIT1 XRRA1 ANAPC5 DDX23 EIF4A2 MAGOHB NPM3 CSAD ARFRP1 HSP90AB1 PSMC3IP RPS19 RBM17 MAP1LC3B TOPBP1 SNX2 RAD51AP1 ZCCHC10 TAF11 HERC1 PPP1R35 ZCWPW1 SCYL1 DDX17 G3BP1 SNRPN ZSWIM6 NOP16 PSPC1 RP9 MRPS34 ACTG1 RWDD4 ZNF92 DCAF4L2 WDR75 MND1 SEC63 SNX4 CEP290 CLTA KIF14 MAGEA10 HOXC6 SCAMP4 BTG3 UTP6 PSMD12 RICTOR PRC1 HORMAD1 BDP1 RNF212 CD320 DMRTC2 IER3IP1 CTDNEP1 SNRNP200 TDRD9 PLAAT3 SLC2A14 MYL12A TAX1BP1 TMEM208 PFDN6 TFAM PPIP5K2 RBM28 MRPS16 MAP3K2 PARP12 TMEM59 PTAR1 TERF2IP LTV1 TERF1 SAE1 MCM3 PRDX4 RBIS OAZ1 TVP23B CCDC144A RSPH1 DDX39A CLINT1 CCZ1 U2SURP CHTOP COX8A RPLP1 NUP58 CKAP2L GDE1 RBM6 MSL3 ANKRD36C MRTFB PHF5A FARP2 ANP32B LDHAL6B TSLIG3B AFG3L2 CCDC93 PLA2G12A TMEM167A ZC3H15 PCMTD1 ATP6AP2 SEC11C CDC50A DYNLL1 COPS9 CDC42BPB NPM1 PAFAH1B2 TXN2 LIMS1 FAM221A ZNF518A UBL5 WWC2 FASTK DHX29 BEND2 SBNO1 RBM5 DYNC2H1 ASF1B GPAA1 ACTN4 MYL12B SPIDR SGK1 MINDY3 LAGE3 SF3B1 CLSPN KDM2A OAZ2 AP2S1 TMUB1 DDB1 PIWIL1 RHBDD3 MTFR2 HDAC2 BCL7B TMEM50B SLC25A17 DUT GNPTG PEG10 RPS26 CGGBP1 EHBP1 COX7A2L TMEM245 FAM114A2 TAF15 SMARCA5 PTPN4 RPL12 CSTF3 KDM4B HNRNPA2B1 PSMC6 PSMB4 AHSA1 ARL16 UBE2D1 LRRC14 HMGXB4 SDF2L1 TMEM52 ELP6 TIPRL ANKRD36 TEX11 PHF1 SHOC2 ATP11C WDR35 CELF1 ABCD4 HAUS8 NDUFAF4 NUTF2 HDDC2 WBP4 RPS3 PCBP1 FUNDC1 MAGEB2 BFAR PDAP1 TARS3 CTAG2 ADD1 BRME1 PPP4R2 TMX1 FAF2 STK17B TMEM97 MKLN1 NXT1 MORC1 BEX3 GABPB1 HSP90B1 ACBD3 CCT6A FANCA NEMF AKR1B1 PPP3CB TRAFD1 NDUFS5 CDK5RAP1 RANBP1 RABEP1 TESMIN MED11 LRP6 LSM2 TUT4 PDCD6 MDC1 PPIL4 SOD1 ZC3H6 C6orf62 MAGEA9B RBPJ GTSE1 DTYMK HLA-C TMEM258 SKP1 CCNB3 SSX3 TSR1 HPF1 SNRPD2 NDUFB7 CPAP CUEDC2 ATP5MC1 EXOSC7 TMEM9B RPL13A NCK1 TMEM147 BOD1L1 PPP1R12A SPECC1L PPP1R9A MEIOC UBA2 SPG21 ABCA5 CALR EIF4A1 TYMS RFESD GIGYF2 LAMTOR5 INO80E PPP4C LYST LARP7 CDC16 VIRMA RALGPS2 LENG8 LAPTM4A HECTD1 PDIA6 DNAJA2 TMEM175 PFN1 ATP6V0E1 PUM3 HP1BP3 PAGE2 HNRNPA1 WDR73 SMC2 TMED9 SYCP2 GAGE2A FAM162A SLBP EIF1 PIGP COPS8 ABHD10 GPATCH8 SFT2D1 ZC3H13 EIF2AK1 PTS NUP37 DNAAF4 FAM193A NDUFV1 NDUFAF8 CPT2 DHX9 MAT2A DDX21 TYW3 CSTB DCTN3 PCNX1 ZNF511 NCAPG2 SYNGR4 UACA DGUOK EXOG UBE2F SRSF4 ALAS1 NEK2 SAMD4B CPSF1 BET1 PRMT5 ORMDL1 PRMT2 POLR2G SMIM7 YWHAE RPA2 CRELD1 MZT1 SRSF1 SELENOM RPS2 SCAPER REXO4 CNOT6 HNRNPC SPO11 EEF1E1 APEH MT-ND1 SCAF8 TDRD12 MARK3 CFDP1 ANKRD30BL RHOA TCTN1 RRP15 OARD1 IARS2 MIS18A C1orf35 SMC3 EIF3I TMUB2 RBM39 PHYKPL NASP USP40 LCORL PTGES3 YLPM1 MDM4 COL20A1 FAU PNPLA4 PARK7 POLE3 FKBP1A RNF115 ILF2 BUB1B ERLIN2 KDM7A EMG1 HNRNPL WNK3 NUDC CDC42SE2 BORCS7 UBE2Q1 RPS23 SDHC UBE2E3 KLHDC2 TAF1D ARLN CDK11B BCCIP CCDC18 SMC1B SLC39A6 LMAN1 ZNF207 LSM4 SNRPD3 ARF6 HORMAD2 METAP2 ANKRD26 KIF20B COPB2 NCKAP1 FNIP1 UBLCP1 NFYB DSN1 RHOT1 NDUFB11 POLR2H PPP2CA C10orf67 ZNF280B RNF10 PRSS21 PDCD4 MBIP TAF2 TM2D3 CHMP2B EIF4A3 ARPC1A HERC2 MBTD1 TJP1 MRPL13 KAT7 NDUFC2 TOPAZ1 RNF167 IST1 YTHDF1 RFC2 DNAJC8 TUBGCP2 GIN1 PRPF6 POLN DCK C5orf47 DPH7 RASSF1 MTPN BRD4 BARD1 SLC25A3 TMEM126B DUSP22 VPS13A RBX1 NEU3 SCML2 NBPF1 NT5C3A FKBP4 FMR1NB RFXAP SGO1 HERC5 ZMYND19 RMI2 FNTA MZT2A PIGS COPZ1 TEX101 UNG LRPPRC ZNF281 BRD1 ZNF638 NKAP HDIP1 TMCC1 RIF1 RPS19BP1 CYRIB EIF1AY COXFA4L3 RAN GLG1 H1-0 MT-ND5 EAPP ZNF136 TSPYL2 MFAP1 ACTL6A TP53BP1 MT-ND2 MAP7D2 MCM8 CPLANE1 CASP8AP2 RBM33 ARMC8 TRAPPC4 GPALPP1 RPL23 CKS1B TCOF1 CHTF8 RALGAPA1 KANSL2 PCBP2 CENPC VAMP3 SRSF9 PUS1 DCAF4L1 TIAL1 VPS35 MT-CO2 HSPD1 CPSF6 GTF3C3 XPA REX1BD ATE1 COA3 SRSF3 ARHGAP33 VBP1 NCOA3 ATAD5 MIB1 OXR1 NAA15 ADRM1 PAXX ADD3 FUOM MCMBP DICER1 MRPL40 VCX3B EFTUD2 H2AC1 SUMO1 CHCHD2 CALM2 MFN1 POLR2J3 BLOC1S2 BPGM DDX46 PMS2 HSD17B10 CENPE ULK2 MTHFD2 SLC52A2 ERP29 TSLIG3C CKLF TMEM69 CUL5 RB1CC1 THUMPD1 SON RAD50 VPS26A NSL1 PIWIL2 ZFAND5 NDUFS2 FKBP6 HENMT1 CBR4 USP34 PCOLCE ATF6B RRAS2 PREB TMEM216 BEX4 RNFT1 PAGE2B CTSL UBN1 TIMM29 TMEM87A PLEKHG4 COMMD2 POLR2K FUBP1 NOL11 DENND10 H3-3B TOB2 SLMAP KIDINS220 CCDC12 SENP6 DUSP14 RAB1A NFXL1 NOC3L AK9 CHTF18 BIRC6 MOCS2 ERP44 SLC39A10 VKORC1 TPR TMEM107 DHFR COX8C ORC6 GPANK1 ARPC5 ZNF280C GOLGA4 HNRNPDL RHEB CDCA4 CTR9 RBBP8 CUTA SOCS7 APMAP MEAF6 ARGLU1 TIPE3 PNMA8A ZFYVE9 FBXL3 NSUN5 WASHC1 SMNDC1 ANKRD62 LYRM4 CLK1 INCA1 WDR3 CRY1 CCDC15 SMC1A CDC73 MRFAP1 EXT2 CCNDBP1 RFC4 ISY1 YAF2 TGS1 WDR70 RHOT2 BIRC5 NGDN TLK2 OTULINL KMT2B PPIA DEK GARRE1 TM2D1 DEPDC1B YIPF5 SPDL1 GABARAPL2 HPRT1 PLEKHA1 MLH3 RNF7 CIRBP TRIP13 MSH2 MRPL16 LRPAP1 RAB5B MRPS10 SELENOK PITPNA FBXO22 SBDS ARL2BP NUF2 ZNF75A STXBP1 HNRNPA3 ANKS3 ILF3 TMEM179B TOMM40 PENK CENPK XRCC5 MED10 ESF1 DMRTB1 MLLT6 DENND2C EI24 PNN GTF2H2 AGA VMP1 GML MYOM2 JAGN1 PHB2 SEC62 PPA1 PJA2 FABP5 CNOT9 RPS8 LMAN2 RPS4Y1 MEIOSIN TEX12 PPME1 RACGAP1 DUSP28 LSM1 BAZ1B MOB4 DRC8 RABGGTB NDUFAF6 STAG1 POLR2A PRKAB1 SLF1 VCP JMJD1C CENPV TMEM41A AUP1 GCC2 FEN1 CBX3 MACO1 MLF2 MRPL32 RRM1 DMXL2 HSPA13 SDHD PTMA NARS1 CENPH LSM12 HNRNPR ESCO2 PPP4R3A DPM1 EPC1 RASA1 EXOC5 SNRPF TPST1 TMED10 DYNLT2B PDRG1 SEC23A FAM204A ANKRD18B TDRD5 TRABD TIMM13 PRP4K NCOA5 SET EEF1A1 PSMD1 TRIM44 FYTTD1 DDX1 ATP5MC2 ATP6V1G1 RRBP1 PAGE1 WASF2 FLYWCH2 TACC1 CDK16 VAPA RBM14 KNOP1 RBBP4 C9orf72 KANSL1 ZMAT2 CTSV ME2 XPC C3orf62 OSTC MAP4K3 NISCH IL23A IFT88 RPS15 HFM1 CNTLN U2AF2 CTNNB1 PHF8 STRN3 HIF1A KLC1 CKAP2 LARP1 NDUFA1 ALKBH5 PSME2 RBM25 RPL27A ARL3 ATP5F1C ARL6IP1 POTEC MT-ND4 TPX2 FBLN1 ZSWIM7 CAPZA1 STK31 UGGT2 THOC2 COPG2 MAGEC2 PRXL2A CIC HSPA8 TXNDC15 ANKRD30A PAN2 NUFIP2 STRADB GNL3 TIMM44 RPS5 HNRNPUL1 ZNF546 PNMA5 PSIP1 PEX3 ARF5 MAGEA4 HLA-A SRSF6 CDC6 ESCO1 UROD SRSF10 LY6K SNRPB GALNS MEST UBE2V2 DAZAP2 ARL5A SCAF11 DDX18 KIF3A MESD BOLA3 ANKRD18A NME1 MPHOSPH6 PDIA4 MBD6 KIN TP53I13 RHNO1 SIN3A MPLKIP DIXDC1 C4orf46 PRKDC SPATA22 CNTROB BSDC1 EIF5A RIMKLB PRDX1 TIMM22 RPL21 TRIM41 CCNE2 NKTR MAD2L1 PGRMC1 TPTE MED28 MRPL3 SPTBN1 OS9 KLC2 ETFDH DCPH1 SUZ12 RNF216 PCGF6 LGMN RPL10 DPEP3 PFDN2 RBM3 UFL1 GAR1 U2AF1L4 IMPA1 PDS5B SREK1 SLC4A8 RSBN1 NICOL1 SFR1 SMARCAD1 PIH1D1 RPN2 SAP25 MRPS23 CAMSAP2 CCDC152 VAMP2 ST13 DNAJB11 ZNF326 NAA25 NEDD8 SNAPIN HOOK2 CEP126 NEIL2 SYF2 PRIM1 RTCB SYNC IMPACT ACTB SMG1 UBAC2 SLC9D1 LCOR KDM5A WDR62 H4C3 NSD1 RCN2 CHD1 COA1 NAP1L4 ICE1 ECT2 ATF7IP2 HSPA5 RFC3 CTCFL TCL1A ATP5MC3 DMRT3 MEIOB ECHS1 REV1 DKC1 RNASEH2C BCKDK PRPF31 NOL8 TRMT10A FAM135A NUMB ATAD2 CDC37L1 PPID CDK11A RAD1 ARL1 RAB6A PEBP1 RPL27 MT-CO3 SLK LMNA POLR2J ATOSA SPDYA PHLPP2 PRSS50 FANCD2 RPS28 SETD5 RSRP1 AK6 SUPT6H MACROH2A1 GOPC MYEF2 KDELR1 CEP295 LSM7 RBAK-RBAKDN TASOR UQCRH PCNA BMPR2 CRNKL1 DTD1 SYCE2 KDM5B UPF2 PITHD1 RSBN1L KHDRBS1 MAPK6 ASPM C2orf68 PNISR CIAO2B PPDPF GTF2F2 HSPH1 BRD10 MT-CYB AMD1 VCX2 PIGK ERI2 CFL2 BZW1 CCDC122 ZCCHC14 TSPYL1 HINFP ZNF609 ZMYM5 C5orf24 CMSS1 MNAT1 ATP2A2 RAB7A SCO1 TRAP1 CCP110 BCAP31 TEX14 DMC1 ANKRD12 RPLP0 YIF1A CRELD2 TMED2 SSBP4 RAC1 BLOC1S6 PCNT THYN1 EPCAM HNRNPAB LSM6 SRP14 LSM14A RPL18 PRPF38B ZSWIM8 WDR77 HMCES SAFB2 ANKRA2 PTPA MT-ND4L POGZ NCBP3 ACADVL POLE4 FBXO11 POMT1 SUMO3 ATXN2 SLC25A31 PWP1 RPL36 DCUN1D5 HSPE1 ZFTRAF1 ACTR3 STRIP2 SEC11A MGA CALCOCO1 PSMD2 RNF6 ZCCHC17 EP400 VAMP7 NFRKB MTX2 SYCP3 LPIN2 CEP192 CDC42 UBE3C GXYLT1 CWF19L2 RPL7L1 SMARCB1 POLR2F NCAPH TRIR TSG101 TRA2B LRIF1 THOC7 MPHOSPH10 NCSTN BCLAF1 HOXB2 CHIC2 HACD3 MGAT2 TUBGCP5 TUBB FUS COX5B YTHDC2 FBXW2 RAD51AP2 UNK CCDC88A ERCC2 RAB18 MTF2 HAUS3 DDX43 C18orf63 DZIP3 CLPTM1L ZNF652 FAM107B OSBPL8 TMEM134 SHTN1 COG6 MRPS5 SIRAL2 CXXC1 HSPA9 SCML1
Column: 41422_2018_99_MOESM11_ESM.xlsx-GENE-Unnamed_7
Caption: p-value < 0.01; |logFC| > 0.25 identified differentially-expressed genes (Fig. 3c; Supplementary information, Table **S3**)  Supplementary information, Table S3

Genes (935): KBTBD7 FNDC4 STX5 FAM209A TSPYL5 NMNAT2 DGCR6L CDRT4 OAZ3 NPLOC4 DNAJC5B PRRX1 VARS1 TUBA4A FANCD2OS GAPDHS ADRA1A MATCAP1 DRICH1 AZIN2 MRRF CXorf65 SRPK2 SMIM14 GPR18 PPP2R5E MOXD1 SMARCC1 BAG1 PCCB FOXP1 TOB1 TP53TG5 WRN TLR3 NACC2 MOV10L1 POPDC3 ASAP1 TRIM17 GARIN5A ECHDC2 SPATA18 TRIM36 UBE2J1 COX8C TADA2A WDR64 LSM12 TP53I11 WBP2 HDAC4 ERI3 IRF1 GNG2 PCSK2 ARL2BP NLK KIF21A KIAA0319 UBA5 CCDC197 FUZ AGPAT2 C18orf32 AP5M1 TEX44 BBX CLPB CIMIP4 SAMD4A MAPK3 ASTN2 TBC1D26 PLAC8L1 CD46 ARL1 SIRAL2 SGCA IFIH1 ASGR1 CFAP100 C20orf141 MYH11 RAD21 PAGE3 RGS22 INPP1 VWA3B CCDC179 CBY2 RSBN1L SOCS1 SPIRE1 POLR3C LEMD1 DNPEP SPAG4 GPATCH2L GABRG3 SCAND1 TMEM210 SPATA7 SCD KIF2B FAM161B CCDC54 SPATA31E1 SPEM1 ATMIN CIMIP6 MSTO1 KLF11 SSR4 CELA3B WDR26 PRICKLE1 FBXO39 CFAP20 SCRT1 ERICH2 SLC35A5 SSX2IP CA9 CIMAP1D DHRS3 FAM53C EXOC5 SNX31 ERCC4 CBY3 IFT172 SPANXC FBXO24 KLK5 EHD1 CCDC70 IQCE MGAM NPIPB4 ECRG4 DXO MTFR1 COMMD3 PRM3 SCOC CDIP1 CIMIP2A EIF1AX CPEB3 ACP4 ANXA2 KIF5C FAM8A1 KLK11 HSPA1L C1orf174 ZFP42 TMCO2 EAF1 DNAAF3 LCP1 RAI14 RRP1B PHF1 CIB2 PHETA1 AKIRIN1 NNAT RGS6 SLC36A1 AK5 LOXHD1 SPZ1 ZNF516 ZDHHC19 MAFG TSR1 GOLM1 SVOP CAST RAB21 IQGAP2 TENT5C ARHGAP42 TTC19 LNPK IFRD2 ASB17 RPRD1A DEMA1 CYP17A1 LARP1B SLPI YWHAZ STPG3 GLUL CEP85L BACH1 PHACTR1 MAP2K2 DPY19L1 AMFR ZNF790 SMKR1 SPATA31H1 VCF1 HMOX2 ITFG1 DGCR8 PAQR7 BMP8B RETREG1 TIAM2 CCSER1 GMCL1 TMEM270 C22orf31 MISFA THAP2 GNAI2 CCDC80 PRKCE FAM186A ZBTB38 TMCO5A STK35 BMI1 FRMD3 LELP1 ALDH3A2 C3orf22 SLC25A41 UBQLN3 EEF2KMT CREB1 SLC16A1 BCAT1 ZNF280B SUN5 S1PR2 KLHL11 TOPORS SUFU NSUN4 USP2 GARIN1A UBE2R2 RORA C16orf78 CARHSP1 EHBP1 AKNAD1 CAPZA3 ARHGAP22 LRTOMT PLPP6 AFF4 ADRM1 TUBB6 PHLDB1 ASB5 MCF2L2 SPMIP6 GABARAPL1 TMEM191C TSSK1B BAG5 CST8 SMIM47 EEF1D VPS53 NFX1 SPDYE3 MS4A6E ATL3 CCDC169 ABCC3 NPIPB7 SSU72 LRRC72 LDLRAD4 EPB41L3 TSPAN6 PCBP4 UBXN8 C6orf89 C17orf107 CABYR TIMD4 SAXO5 DCC TSSK3 AVPI1 MFSD12 CALCOCO2 MYO19 PPP1CB ZNF331 VEPH1 DNAJB8 MFSD11 RNF44 LYLDT1 GPD2 GUCA1A S100A10 TNP2 TXNDC8 FAM209B ST6GALNAC2 GARIN2 SULT1A1 PSMD3 LMO1 MROH7 TANGO6 MICOS13 MINDY2 THBS3 C20orf144 RAD23B PTP4A1 C21orf91 S100A8 CD37 AKAP4 ZFAND3 GALNTL5 CDADC1 SCP2D1 ZDHHC6 MEX3C DHDDS AHCYL2 SCML4 SIRPD LTN1 ACKR5 CA2 PCMT1 ABHD16B VGLL3 VSTM4 CCSER2 CFAP68 RCC1 C5orf52 SPANXB1 UBAP2L SPATA19 XPNPEP3 DDAH2 RAD51D HMGB4 UBE2N MPLKIP PEX5 WSB1 RSPRY1 TMEM91 DESI1 HOOK1 CRISP2 PSD3 PDCL2 TEX26 YWHAG PSMF1 SOX6 GSTK1 TMEM191B ZFC3H1 AKAP14 ANO1 TSPAN1 LPAR6 GRB10 IRGC NBR1 LPP WASF3 ESPN DYNLT3 GORASP2 OSBPL10 EIF4G1 SH3RF2 CEP76 GABBR2 ZNF124 HECW1 CAPZB KLHL20 H1-7 BSDC1 PLBD1 SPMIP3 CCIN ADAM17 GID4 TTLL10 RARA ISG20L2 LPGAT1 BRK1 FANCC MORN3 PRR30 ZNF829 CDK6 CCDC57 SLC25A37 RNF139 ARAP2 SH3BP5 SCLY PXK GDPD3 PRSS37 GABPB1 RIMKLB EVX1 DDX3X NRBP1 UQCC6 USPL1 CLK4 TMPRSS6 FBL ANKRD53 IQCF6 FSCN3 LYPD6 XYLT2 AGAP4 DNAJC18 ILRUN GSS PRM2 TMEM150A SLC1A2 MEX3B GARIN6 TXNDC2 MOGS TRIM11 TMEM53 UBA52 SH3GL3 CEP170 FAM20A CUL9 SOD1 PRM1 AGPAT4 ERGIC3 ADIG GFER FAM120B SLC25A44 DKK3 RNF151 GLRX2 LRRD1 GTF3C2 ATPAF1 PALMD PTK7 PTCH1 IQCF5 FHL1 SPANXN4 SNX13 SLFNL1 SPMIP10 PFN3 CCDC126 CCDC159 CHD5 CDC5L POU2AF3 SGF29 EIF4H PTPN11 SERP2 ISLR2 SUN1 MEIOC SELENOK CCDC9 MLF1 RO60 BOD1 CSNK1G1 CIMAP1B MRC2 DDX52 ANO2 MOCS3 C16orf82 MIF SPATA32 SPDYE1 GOSR2 SPATA24 BANF2 SPMIP5 C9orf50 ACSBG2 TCEA1 ICA1 SPMIP11 SMIM23 PKM NDEL1 CYB5D1 CHMP1B LYPLA1 AKTIP CFL1 LASP1 PRKCZ EIF4E SLC39A13 ANKEF1 SESN1 TMEM31 RNF141 THAP5 TMEM205 BPIFA3 KLF17 ARID4B KLHL7 REXO1 CSNK1D IPO5 MFAP3L PDPR VPS13D CLXN MEX3D SRRM5 SPATA20 SBDS CEP295 C1QBP GAK PRKAR2A RGMB RNF125 LTAP1 TRIM42 AKAP19 MRTFA GHITM UBTD2 MICAL2 AGT TMEM63B C20orf173 CEP112 ZCCHC13 SPATC1 RNF38 OAZ2 WDR37 METAP1 S100A11 KNSTRN TEKT5 KLF6 ODF2 WHR1 DYNLL2 GSG1 UBQLNL ADAMTS17 ACTL9 RBL2 MAPRE3 SDK1 DHX33 TFAM TXNDC17 TPPP2 ESS2 CHMP5 CSRNP1 MOSPD3 STK3 SPATA31D4 CDHR2 VPS13A C6orf163 TOR1AIP1 TEX46 TMEM215 DCUN1D1 C11orf42 HABP4 TSSK6 HYOU1 SPEM2 SYN3 CDV3 SPANXD MEST TNNI3 PHF2 COQ6 TEX35 HPCA ST7 EDRF1 CFAP97D1 C10orf62 RASSF8 ST14 SMAD1 ZMIZ1 CD55 HDAC11 MKRN2 ACAT2 TRIP13 PRSS54 CCDC91 TEX55 SRSF2 SULF1 UNK LHX6 UBE2B DGCR6 SPATA6 SHOX2 ZNF451 SPMIP9 SERPINA5 REEP6 VPS45 OTUB2 GFRA2 PP2D1 GFOD2 TRMT2A SLC38A7 AKAP3 GTSF1L CCDC185 TSSK2 CYB561A3 ITIH4 NFIX NDRG3 KANSL1 CATSPERD MAPT SPACA4 CYLC1 CDKN1C RAB11FIP4 ACAP1 ORMDL3 TSPAN16 ACTL7A TES FHL5 YJEFN3 CACNA2D4 TIPE1 CLMN LPIN1 ANKRD28 GSTO2 ITPR3 ACTL7B CAPN2 FAM187B MIPOL1 CDC14A PHOSPHO1 SLC44A2 MIEF1 KRT15 SPPL2C MSMP CDC42SE1 ETV2 GSKIP GIGYF2 DHX57 FNDC8 SMCP ARHGEF39 CES1 NGLY1 ACE AK6 KLF5 LAPTM4A SIRT2 NAA38 PCP2 ADGRG1 RBM8A MAP3K19 FAM81B RSU1 ARHGAP35 PSPH PTPN6 TEKTIP1 WTIP MLLT11 MCL1 CANX NDUFA13 CCDC28A NDNF AFAP1L1 FREM1 ZNF664 SPMIP4 TGFBR1 GPRC5B SLC10A6 SAXO1 ACP1 DRAM1 NDUFB2 INPP4B CRACD ZSCAN29 COL9A3 OTUD7B TCF20 PKHD1 WDR1 MYO15A IGF2BP2 ATP6V1A TP53INP2 AKAP1 HNRNPH1 DCDC2C SMYD2 DNAJB7 WBP2NL ACSL1 HEMGN ASNS SFXN3 ELL WSCD1 CRLS1 USP37 HIP1 BAZ1A EMC10 C1QTNF3 FBXO34 GCC1 CCNY CEP164 INPP5K SRD5A2 FUNDC2 LSM14B EPS15L1 GARIN3 SEMA3D MEGF11 AGAP6 IQCF1 CDC34 KIAA1586 IQCF3 FBXO22 CSNK1G2 ETNK2 MRPS7 EFCAB6 TMEM190 PRSS58 ENOX1 FAM229A ZBTB1 CCDC187 WDR74 MAMDC2 GARIN1B ATAD1 KIF2C CSNK2A2 WDR20 SPATA12 RAB3IL1 PKIB EEF1E1 ROCK1 SOCS7 JUND ARAP1 UBL4B FAM170B PLBD2 FTL ZNF345 ISCA1 CEP350 SPMIP8 AGPAT3 FAHD1 CCDC188 CSTL1 CIRBP CTNNA3 RNF138 SNX29 DNAJC9 RNF168 PROCA1 PPM1J PKD1 MTPN ARHGAP28 NUPR2 CCN6 CABS1 VASH1 TLE4 DES MSMB RAD21L1 HK1 TNP1 CYP20A1 CKB WFDC11 MYO1D TM7SF3 DNAJA4 CT83 C5orf46 FRMPD2 COA8 LRTM3 ZNF677 HK2 PDXDC1 H2AP MRPL57 C4orf36 GARIN4 KCNV2 DNAJC4 ZNF683 HERPUD2 SNRPD2 TMEM131L ERLN RNF133 SPATA31F3 RBM5 PSME3 DYRK4 EFCAB13 HAPSTR1 MT2A RETREG3 ARID2 GRID2 ATP1B3 ACOT13 PPP1R17 SPATA3 ZFAT SINHCAF KIFC3 TEX29 SPACA9 CLIP4 TSKS RFX3 ACSS1 HOOK3 OXCT2 NSUN3 PARD3B PLCZ1 RABIF JRKL SUCLA2 IQCF2 PRH1 C10orf120 APLF PPP2R2B CPAP ITFG2 NFKBIB HSPA1A ACTRT2 TUBG1 TDP2 PLEKHA1 RANGAP1 ZNF706 DCAF1 POFUT4 ARPP19 BZW1 CEP295NL CYLC2 BRD4 FICD TRIML1 CNN1 SFXN5 MAN1A1 CTDSPL2 FBXW4 BACE1 TBC1D21 TTLL2 GPI NF1 FAM241B CAP1 CXCL16 PJA1 G2E3
Column: 41422_2018_99_MOESM11_ESM.xlsx-GENE-Unnamed_8
Caption: p-value < 0.01; |logFC| > 0.25 identified differentially-expressed genes (Fig. 3c; Supplementary information, Table **S3**)  Supplementary information, Table S3

Paper: PMC6274646 (part 3 of 5)
